Source: Rummagene, which extracts columns of genes from supplementary tables. Genes are given as human symbols even where the study used another organism, and not in the table's order.

Genes (14): ALG8, B3GALT4, B3GNT5, B3GNT7, B3GNT9, B4GALNT1, B4GALT3, FUT7, GALNT10, GALNT16, MGAT4B, ST3GAL4, ST6GALNAC3, ST6GALNAC4
Column: cancers-14-02128.nxml--Pathway
Caption: among N- and O-linked chains and glycolipids; and capping glycosyltransferases terminating sugar chains [4]. **Table 2**  Glycosyltransferases show an association with prognosis in a large number of cohortsCore N-glycosylationALG8MGAT4BCore O-glycosylation (mucin type)GALNT10GALNT16O-fucosylationCore of GlycolipidsB4GALNT1Chain extensionB3GNT5B3GNT7B3GNT9B4GALT3B3GALT4O-mannosylationCappingST3GAL4ST6GALNAC3ST6GALNAC4FUT7

Paper: PMC9100214
